Paper: PMC8374152 (part 1 of 2)
Gene lists read by software from the paper's tables and supplementary files (Rummagene). Names were converted to human gene symbols, whatever the organism studied; row order is not kept.

Column: Table_5.XLSX-T_0h-vs-T_9h_genes_filter_annot-Unnamed_9
Caption: the 0, 3, 6, and 9 hpi time points and associated biological functions, see **Supplementary Tables 5**  Analysis of dGCs differentially expressed mRNAs between 0, 3, 6, and 9 h post-infection  Click here for additional data file
Genes (2481): A4GALT, AADAC, AARSD1, AASDH, AASDHPPT, AASS, ABCA13, ABCA2, ABCA5, ABCA9, ABCB6, ABCB9, ABCC9, ABCG1, ABHD6, ABHD8, ABLIM3, ABRAXAS2, ACADSB, ACE, ACE2, ACOD1, ACOT7, ACSF2, ACSL1, ACSL5, ACSM3, ACSM4, ACSS3, ACTC1, ACTG2, ACTR6, ACVRL1, ADA, ADA2, ADAD1, ADAM11, ADAM23, ADAM28, ADAM8, ADAMTS17, ADAMTS18, ADAMTS19, ADAMTS3, ADAMTS5, ADAMTS9, ADAMTSL1, ADAP2, ADARB1, ADCY2, ADCY3, ADGB, ADGRB1, ADGRB3, ADGRD2, ADGRG1, ADGRG2, ADGRG3, ADGRG6, ADGRG7, ADGRV1, ADHFE1, ADORA2B, ADORA3, ADRA1B, ADRA1D, ADRA2A, ADRB2, ADSS1, ADSS2, AEBP2, AFAP1L2, AFF1, AGBL3, AGT, AGXT2, AHCTF1, AHI1, AHRR, AIF1L, AIRIM, AKR1D1, AKT1, ALCAM, ALDH1A2, ALDH1A3, ALDH1L2, ALDH2, ALDOB, ALG5, ALOX5, ALOX5AP, ALPI, ALPK1, AMACR, AMH, AMY2A, ANAPC4, ANGPT2, ANGPTL2, ANK2, ANKDD1A, ANKEF1, ANKFN1, ANKH, ANKK1, ANKRD1, ANKRD24, ANKRD34C, ANLN, ANO1, ANO3, ANO6, ANO8, ANXA5, AP1S3, AP3S2, AP4E1, APBA1, APBB3, APCDD1L, APIP, APLF, APOOL, AQP1, AQP3, AQP9, ARFGAP3, ARFGEF2, ARG2, ARGLU1, ARHGAP10, ARHGAP11A, ARHGAP15, ARHGAP18, ARHGAP22, ARHGAP25, ARHGAP31, ARHGAP40, ARHGAP42, ARHGAP5, ARHGEF26, ARHGEF37, ARID4A, ARPC1B, ARR3, ARSD, ARSI, ARV1, ASAH2, ASAP1, ASB2, ASCC3, ASNS, ASNSD1, ASPA, ASPHD2, ASPM, ASPN, ATAD5, ATF1, ATG3, ATL1, ATP10B, ATP11A, ATP1B1, ATP2B1, ATP2B2, ATP6V0D2, ATP6V1C2, ATP8A2, ATP8B3, ATR, ATRIP, ATXN1, AURKA, AXIN2, B3GAT2, B3GNT7, B4GALT5, B4GALT6, BACH2, BAMBI, BARD1, BARX2, BAZ1A, BAZ1B, BAZ2B, BCAS1, BCAS3, BCAS4, BCCIP, BCL11B, BCL2A1, BCL2L15, BCL7A, BCR, BDKRB2, BDNF, BDP1, BEND6, BICRAL, BLK, BLNK, BLOC1S6, BLVRA, BMF, BMP1, BMP3, BMP4, BMP6, BMPER, BMPR1B, BMS1, BOK, BORA, BPHL, BPI, BRCA1, BRD1, BRD10, BRD7, BRD9, BRIP1, BRIX1, BRMS1L, BRWD3, BSPRY, BST1, BTC, BTG1, BTG2, BUB1, C1QA, C1QC, C1QTNF2, C1QTNF4, C1QTNF6, C3AR1, C4A, CA13, CA2, CA8, CABYR, CACNA1C, CACNA1D, CACNA1H, CACNA2D3, CACNA2D4, CACNB4, CACNG4, CACYBP, CADPS2, CALHM2, CALHM5, CALM1, CAMK1D, CAMK1G, CAMK2G, CAMK4, CAP2, CAPN3, CAPS2, CARD11, CARD9, CASK, CASP2, CASP8AP2, CASR, CAST, CASTOR2, CASZ1, CAVIN1, CBFA2T2, CBLB, CBLN2, CBX2, CBX3, CCAR1, CCDC117, CCDC125, CCDC14, CCDC169, CCDC171, CCDC174, CCDC177, CCDC18, CCDC181, CCDC40, CCDC68, CCDC77, CCDC85A, CCDC92, CCDC93, CCL20, CCN2, CCN4, CCN5, CCNA1, CCNA2, CCNC, CCND1, CCND3, CCR4, CCR7, CCSAP, CCZ1, CD151, CD164, CD2, CD274, CD36, CD38, CD3E, CD40, CD44, CD59, CD74, CD80, CD83, CDC14A, CDC16, CDC34, CDC37L1, CDC7, CDCA2, CDCA4, CDCA7, CDCA8, CDCP1, CDH20, CDH23, CDH5, CDH8, CDK17, CDK18, CDK5RAP2, CDKL1, CDKN1B, CDKN2C, CDO1, CDR2L, CDV3, CDYL, CEBPB, CEBPZ, CELF2, CEMIP, CENPC, CENPE, CENPF, CENPH, CENPI, CENPK, CENPL, CENPN, CENPO, CENPP, CENPT, CENPW, CEP104, CEP112, CEP120, CEP128, CEP135, CEP152, CEP170, CEP290, CEP295, CEP55, CEP57L1, CEP83, CEP89, CEP95, CERS1, CERS6, CFAP251, CFAP52, CFAP54, CFAP57, CFH, CFLAR, CGAS, CGN, CGNL1, CGREF1, CHAF1B, CHCHD1, CHN2, CHODL, CHP1, CHRDL2, CHRNA2, CHRNA4, CHST1, CHST11, CHST15, CHST2, CIB2, CIB3, CIP2A, CIRSR, CISH, CIT, CITED2, CKAP2, CKB, CLCN4, CLDN16, CLDN19, CLDN2, CLDN5, CLEC3B, CLGN, CLIP2, CLK1, CLK4, CLN6, CLOCK, CLSPN, CLSTN3, CMAS, CMBL, CMC2, CMKLR1, CMKLR2, CMPK2, CMTM7, CMYA5, CNPY2, CNR1, CNRIP1, CNTLN, CNTN1, CNTN2, CNTN6, CNTNAP2, CNTNAP5, CNTRL, COCH, COIL, COL12A1, COL17A1, COL1A1, COL1A2, COL20A1, COL21A1, COL22A1, COL24A1, COL26A1, COL4A1, COL4A2, COL4A3, COL4A4, COL4A6, COL6A1, COL8A2, COL9A1, COLEC10, COLEC11, COLEC12, COMTD1, COPS2, CORIN, CORO2B, CORO6, CPA2, CPAMD8, CPAP, CPB1, CPEB1, CPM, CPNE4, CPNE8, CPOX, CPSF2, CPSF3, CPT2, CPZ, CR1, CRB2, CREB3L3, CREB5, CRIP1, CRISPLD1, CRISPLD2, CRMP1, CRNKL1, CRYBA1, CSE1L, CSF1R, CSF3R, CSMD1, CSRP1, CTCF, CTNNA2, CTNS, CTPS2, CTSK, CTSS, CTTNBP2, CUBN, CUL1, CUL3, CUL4B, CUL5, CWC22, CWF19L2, CX3CR1, CXCL12, CXCL14, CXCR4, CYGB, CYSLTR2, CYSTM1, CYTH4, CYTL1, CYYR1, D2HGDH, DAAM1, DAB2, DACH2, DAPK3, DBF4, DBN1, DCAF17, DCHS1, DCK, DCLK1, DCN, DCP1B, DCSTAMP, DDHD1, DDX10, DDX18, DDX20, DDX24, DDX47, DDX52, DDX60, DEF6, DEK, DENND2B, DENND5B, DEPDC1, DEPDC1B, DEPDC7, DEPTOR, DFFB, DGAT2, DGCR8, DGKD, DHRS12, DHRS7, DHX29, DHX37, DIAPH2, DICER1, DIDO1, DIO2, DIS3, DIS3L, DLG1, DLG5, DLGAP5, DLK1, DLK2, DLL1, DLX5, DMD, DMGDH, DMRT1, DMRT3, DNA2, DNAAF4, DNAAF6, DNAH8, DNAJA1, DNAJB9, DNAJC13, DNAJC2, DNAJC21, DNAJC28, DNAL1, DNASE1L3, DNASE2B, DNER, DNM1, DNTTIP2, DOC2B, DOCK10, DOCK2, DOCK8, DOK5, DOK7, DOT1L, DPM2, DPP10, DPP6, DPT, DPYD, DPYS, DPYSL4, DRAM1, DRAM2, DRC1, DRC2, DRD1, DRD4, DSC2, DSCAML1, DSCC1, DSE, DSG2, DTL, DUS2, DUSP10, DUSP14, DUSP26, DUSP3, DUSP7, DUSP8, DYDC1, DYNC1LI2, DYNLT3, DZIP1, DZIP1L, E2F7, E2F8, EBNA1BP2, ECEL1, ECT2, EDA, EDEM2, EDN2, EDNRA, EDNRB, EEA1, EEF1E1, EEIG1, EEPD1, EFCAB5, EFEMP1, EFHC2, EFNA1, EGFR, EGLN1, EGLN3, EGR3, EHD4, EIF2AK2, EIF2AK3, EIF2S2, EIF3C, EIF3J, EIF3L, EIF4E, EIF5, ELAPOR2, ELFN1, ELL2, ELMOD1, ELMOD2, ELOVL7, EMILIN2, EMP1, EMX2, ENC1, ENO4, ENOX1, ENPEP, ENPP2, ENTREP1, ENTREP3, EPB41L2, EPB41L3, EPB41L4A, EPC2, EPCAM, EPHA7, EPHB1, EPHB2, EPS15, EPS8L2, EPSTI1, ERBB2, ERC1, ERCC4, ERCC6, ERCC6L, ERI2, ERICH1, ERN1, ESF1, ESRP2, ESRRB, ESRRG, ESYT3, ETAA1, ETNK2, ETS1, EVA1A, EVI2A, EVI2B, EXO1, EXOC3L4, EXOC6, EXOSC8, EXOSC9, EXT1, EYA4, EZH2, EZR, F2RL2, F3, F8, FA2H, FAAP20, FABP3, FABP4, FABP5, FADD, FADS1, FADS2, FADS6, FAH, FAHD1, FAM131A, FAM131B, FAM135A, FAM13A, FAM161A, FAM161B, FAM171A2, FAM199X, FAM20B, FAM217B, FAM228B, FAM234A, FAM234B, FAM43A, FAM89A, FANCB, FANCC, FANCI, FANCL, FAP, FARSB, FAT2, FAT3, FAT4, FBLN5, FBLN7, FBN2, FBP1, FBXL20, FBXL8, FBXO16, FBXO22, FBXO25, FBXO32, FBXO41, FBXO5, FBXW10, FCHO2, FCHSD1, FCSK, FDXR, FEZ1, FGF10, FGF19, FGF2, FGFR1OP2, FGFR2, FGFR3, FGFRL1, FGG, FGL2, FHDC1, FHL1, FHL5, FHOD3, FIBIN, FIGN, FILIP1, FKBP1B, FKBP5, FLI1, FLNC, FLRT3, FLT1, FLVCR2, FMNL1, FMOD, FNDC4, FNDC5, FOXM1, FOXN1, FOXP2, FOXRED2, FRA10AC1, FRAS1, FREM1, FRK, FRMD3, FRMD4B, FSHR, FSIP1, FTCD, FXR1, FZD3, FZD8, G2E3, GAB2, GABPB1, GABRA1, GABRA3, GABRB2, GABRD, GABRR1, GAD2, GADD45G, GAL3ST1, GALK1, GALNT15, GALNT16, GALNT17, GALNT3, GALNT6, GALNTL6, GAMT, GAS2, GATA5, GBX2, GCAT, GCC2, GCH1, GCLC, GCNT1, GCNT4, GCNT7, GDAP1, GEMIN2, GEN1, GFM2, GFOD1, GFPT2, GGA2, GGT1, GIN1, GJA5, GJB7, GJC1, GJD2, GLB1L, GLE1, GLIPR1, GLIPR1L2, GLRX2, GLS, GLUL, GLYCTK, GMDS, GMNN, GNB3, GNB5, GNL2, GNL3, GOLGA1, GOLGA5, GOT1, GPA33, GPAM, GPATCH1, GPC1, GPC3, GPD1, GPLD1, GPR12, GPR132, GPR137B, GPR137C, GPR139, GPR153, GPR158, GPR162, GPR171, GPR174, GPR34, GPR37, GPR63, GPR65, GPR85, GPRC5A, GPSM1, GPX3, GPX7, GRB14, GREB1, GREM2, GRHL1, GRHPR, GRIN2C, GRIN3A, GRIP2, GRK4, GRM4, GRM8, GRP, GRPR, GRTP1, GSDMA, GSDME, GSS, GSTK1, GSTO1, GTF2A1, GTF2F2, GTF2H3, GTF3C6, GTPBP10, GTPBP4, GTPBP8, GTSE1, GUCY1A2, GUF1, GXYLT1, GXYLT2, GYPC, GYS2, HAND1, HAPLN3, HAS2, HAT1, HAUS1, HAUS3, HAUS6, HAUS8, HAVCR1, HCLS1, HCN4, HDAC9, HDC, HEATR1, HEBP1, HECTD2, HECW1, HEG1, HELLS, HEPHL1, HHIPL2, HIC1, HID1, HIF1A, HIVEP2, HKDC1, HLX, HMMR, HOOK1, HOPX, HORMAD2, HOXA11, HOXB4, HOXC8, HOXC9, HOXD11, HOXD9, HPDL, HPGD, HPGDS, HPSE, HRH1, HS6ST1, HSD11B2, HSP90AA1, HSPA12A, HSPH1, HTATSF1, HTR3A, HTR4, HYI, HYKK, ICAM1, ICE1, ICE2, ICOS, ICOSLG, IDH3A, IDO2, IFI30, IFIH1, IFRD1, IFT122, IFT172, IFT43, IFT54, IGF2, IGFBP3, IGFBP4, IGFBP5, IGFBP7, IGSF11, IGSF6, IKBIP, IKZF1, IKZF5, IL10, IL13RA2, IL15, IL16, IL17RD, IL17REL, IL18, IL18R1, IL1R2, IL1RAPL2, IL20RA, IL21R, IL22RA1, IL23R, IL2RG, IL31RA, IL33R, IL6, IL7, IL7R, IMPA1, ING3, INHBB, INHBC, INKA2, INPP5D, INPP5J, INSIG1, INTS9, IPO5, IPO7, IQSEC3, IRAG2, IRAK2, IRF6, IRF8, IRS2, ISLR2, ISM1, ISOC1, ISY1, ITFG2, ITGA1, ITGA11, ITGA4, ITGA6, ITGA8, ITGA9, ITGAD, ITGAE, ITGB1BP1, ITGB1BP2, ITGB2, ITGB5, ITGB6, ITGB8, ITIH5, ITK, ITM2C, ITPRIP, ITSN1, JAG2, JDP2, KATNBL1, KCNAB1, KCNC2, KCND2, KCND3, KCNE3, KCNE4, KCNIP1, KCNIP4, KCNJ1, KCNJ2, KCNJ8, KCNK17, KCNK2, KCNMA1, KCNMB2, KCNMB4, KCNN3, KCNQ1, KCNT1, KCNU1, KCTD17, KCTD4, KCTD8, KCTD9, KDR, KHDRBS2, KIAA0753, KIAA1143, KIAA1328, KIAA1549, KIAA1958, KIF11, KIF14, KIF15, KIF18A, KIF1A, KIF21B, KIF24, KIF25, KIF26A, KIF26B, KIF3C, KIF5B, KIF6, KIFAP3, KIRREL3, KITLG, KL, KLB, KLF2, KLF5, KLHDC8A, KLHL17, KLHL23, KLHL36, KLHL38, KLHL6, KMT2D, KMT5B, KNL1, KNSTRN, KNTC1, KPNA2, KPNA4, KRAS, KRR1, KRT19, KRT23, KRT6C, KSR2, LACC1, LACTB, LAMA1, LAMA2, LAMA3, LAMA4, LAMB2, LAMP3, LAMP5, LAMTOR2, LAMTOR5, LAPTM4A, LAPTM5, LARGE1, LARGE2, LARP1B, LARP7, LAT2, LAYN, LCA5, LCP1, LCP2, LEF1, LEO1, LETM1, LGALS2, LGR5, LGR6, LHCGR, LHX9, LIMD1, LIMK1, LIN7A, LIN9, LINGO3, LINS1, LIPH, LIPT1, LMF1, LMOD1, LMOD3, LMTK1, LOXL3, LPCAT2, LRCH2, LRFN2, LRFN5, LRIG3, LRP1, LRP2, LRP4, LRPAP1, LRRC32, LRRC4, LRRC49, LRRC4C, LRRC70, LRRC73, LRRC8B, LRRCC1, LRRFIP2, LRRK2, LRRN3, LRTM2, LSM3, LSM5, LSP1, LTBP2, LTO1, LTV1, LUZP1, LUZP2, LY86, LY96, LYAR, LYN, LYPD6, LYRM1, MACO1, MAD1L1, MAD2L1, MAD2L1BP, MAFG, MAGI1, MAL, MALSU1, MALT1, MAMDC2, MAML2, MAML3, MAN2A2, MAN2C1, MAP1LC3A, MAP1LC3C, MAP2, MAP3K15, MAP3K7CL, MAP3K8, MAP9, MAPK4, MAPK6, MARCO, MASTL, MATCAP2, MATK, MB, MBIP, MCAM, MCF2, MCM10, MCM4, MCM6, MCPH1, MCTP1, MCUB, MDFIC, MDK, MDM2, MED9, MEIKIN, MEIS2, MERTK, MEST, METTL15, METTL18, METTL24, METTL4, MFAP2, MFAP5, MFNG, MFSD2B, MGLL, MGST1, MICAL2, MICALL2, MILR1, MINDY4, MIS18A, MIS18BP1, MITD1, MKNK2, MKX, MLF1, MLH1, MLKL, MMACHC, MMD, MME, MMP11, MMP15, MMP16, MMP2, MMP23B, MMP24, MMP27, MMP28, MMP3, MMP7, MMRN2, MND1, MNS1, MOB3B, MORC3, MORN4, MOV10, MOXD1, MPEG1, MPHOSPH10, MPHOSPH9, MPLKIP, MPZL3, MRAP2, MRC1, MRC2, MRGBP, MRPL22, MRPL47, MSH2, MSH6, MSL1, MST1, MST1R, MTBP, MTCL3, MTERF2, MTHFS, MTM1, MTPAP, MTR, MTREX, MTRF1L, MTRR, MXD4, MXRA8, MYADML2, MYB, MYCBPAP, MYH7B, MYLIP, MYO16, MYO1F, MYO1G, MYO3A, MYO5C, MYO6, MYO9B, MYOCD, MYOF, MYOM1, MYORG, MYOT, MYOZ2, MYPN, MYRF, MYRIP, MYSM1, N4BP1, N4BP2L1, NAA15, NAA16, NAAA, NADK, NAF1, NAGLU, NALF1, NAMPT, NAP1L1, NAP1L4, NAT10, NAV3, NBEA, NBEAL2, NBN, NCAM1, NCAPD3, NCAPG, NCAPG2, NCF1, NCF2, NCF4, NCKAP1, NCMAP, NDC80, NDNF, NDOR1, NDP, NDRG4, NDST2, NDST3, NDST4, NDUFAF2, NDUFAF4, NDUFC2, NEB, NECAB1, NECAB3, NEFL, NEFM, NEIL3, NEK1, NELL1, NEMP1, NEURL1, NEUROD6, NEXN, NFAM1, NFASC, NFKB1, NFKBIA, NFKBIZ, NFYA, NFYB, NGB, NGEF, NGF, NGFR, NIBAN1, NIBAN2, NID1, NINJ1, NINJ2, NIPAL2, NIPAL4, NISCH, NKAIN4, NKD1, NLGN1, NLGN3, NLRC5, NMBR, NME5, NMNAT2, NOC3L, NOG, NOL10, NOL11, NOL8, NOLC1, NOM1, NOP14, NOS2, NOXA1, NOXRED1, NPHP3, NPNT, NPS, NR2F2, NR5A2, NRBP1, NRBP2, NRG3, NRIP2, NRROS, NRSN1, NRXN1, NSD2, NSL1, NSMCE2, NSMF, NSRP1, NSUN2, NT5C1A, NT5DC1, NT5E, NTN4, NTNG1, NTRK3, NUCLEOLIN, NUDCD1, NUDCD2, NUDT2, NUP107, NUP155, NUP210, NUP50, NUSAP1, NVL, NXPH1, OAF, OBSL1, OCSTAMP, ODAD2, OGFRL1, OIP5, OLFM1, OLFML2A, OLFML2B, OMD, OPCML, OPHN1, ORC1, ORC2, ORC5, ORMDL1, OSBPL8, OSCP1, OSGIN1, OSGIN2, OSTN, OTOGL, OTUD7A, OVOL2, OXCT1, P2RX1, P2RX7, P2RY12, P2RY13, P2RY8, P3H2, PACSIN1, PACSIN2, PAK5, PAK6, PANK1, PANX2, PAPPA2, PAQR4, PAQR8, PARM1, PARP14, PARP8, PARPBP, PARVA, PATJ, PAXBP1, PCBD1, PCBP4, PCDH1, PCDH17, PCDH18, PCDH20, PCDH8, PCDHAC1, PCDHAC2, PCF11, PCID2, PCM1, PCMTD1, PCSK5, PCSK6, PCYT1B, PDCD11, PDCD4, PDE1C, PDE3A, PDE3B, PDE4D, PDE5A, PDE9A, PDGFRA, PDLIM4, PDPN, PDS5B, PDZK1IP1, PEBP1, PECAM1, PEMT, PER3, PEX1, PFAS, PFDN1, PFDN4, PFKL, PGAP6, PGM2L1, PGR, PHF19, PHF20, PHF20L1, PHF3, PHF6, PHGDH, PHKA1, PHKG1, PI4K2B, PIBF1, PID1, PIEZO2, PIGH, PIK3AP1, PIK3C2B, PIK3IP1, PIK3R1, PIK3R3, PIK3R5, PIK3R6, PITPNB, PITPNC1, PITPNM2, PITRM1, PITX3, PKD2L2, PKDREJ, PKIA, PKIB, PKIG, PKNOX1, PKNOX2, PKP1, PLA1A, PLA2G15, PLA2G3, PLA2G4B, PLA2G7, PLA2R1, PLAT, PLAU, PLCB2, PLCD3, PLCH2, PLCXD1, PLCXD2, PLD1, PLEK, PLEKHA2, PLEKHA6, PLEKHA7, PLEKHG1, PLEKHG5, PLEKHH1, PLEKHN1, PLIN2, PLIN3, PLK2, PLK4, PLLP, PLN, PLPP3, PLPP4, PLRG1, PLS1, PLTP, PLXDC1, PLXNA2, PLXNB1, PLXND1, PM20D2, PMEPA1, PMM1, PMS2, PMVK, PNRC1, POC5, PODXL, PODXL2, POLK, POLQ, POLR3A, POLR3B, POLR3G, POMGNT1, POMT2, PON2, POP4, POSTN, POU6F2, PPARG, PPAT, PPFIA1, PPFIA2, PPIG, PPIH, PPIL4, PPL, PPM1E, PPM1H, PPM1J, PPP1R12A, PPP1R12B, PPP1R16B, PPP1R21, PPP1R26, PPP1R9A, PPP2R2B, PPP2R3B, PPP2R3C, PPP4R2, PPP4R3A, PPP4R3B, PPWD1, PRDM1, PRELID3B, PREPL, PREX1, PRIMA1, PRKD1, PRKN, PRLR, PRMT7, PRNP, PROC, PROKR2, PRP4K, PRPF39, PRPF40A, PRRG4, PRRX1, PRRX2, PRSS12, PRSS23, PRUNE2, PRXL2C, PSD, PSMD5, PSPH, PSTPIP1, PSTPIP2, PTAFR, PTCD2, PTGER4, PTGES, PTGFR, PTH1R, PTHLH, PTK2B, PTN, PTPMT1, PTPN13, PTPN21, PTPN22, PTPN6, PTPRB, PTPRC, PTPRE, PTPRO, PTPRU, PUM3, PUS7L, PWP1, PXDN, PXYLP1, PYCR3, PYGB, PYGL, PYROXD1, QPCT, QRFPR, QSOX1, QTGAL, RAB11FIP4, RAB11FIP5, RAB26, RAB27A, RAB27B, RAB36, RAB39A, RAB3IL1, RAB40B, RAB8A, RAB8B, RAB9B, RABGGTB, RABIF, RAC2, RAD17, RAD18, RAD21, RAD51AP1, RAD54B, RADIL, RAI14, RALY, RAMP2, RANBP1, RAP2A, RAPGEF3, RAPGEF4, RAPGEF5, RAPH1, RARB, RASA2, RASD1, RASGEF1B, RASGRF1, RASGRF2, RASGRP1, RASGRP3, RASL11A, RASSF6, RAVER2, RBBP6, RBBP8, RBFA, RBFOX1, RBL1, RBM12, RBM20, RBM27, RBM34, RBM41, RBM44, RBM45, RBM46, RBMS1, RBP5, RBP7, RCAN2, RCSD1, RDH10, REL, RELN, RERG, RERGL, RET, RETREG1, RFC4, RFESD, RFFL, RGS1, RGS16, RGS17, RGS18, RGS2, RGS3, RGS9BP, RHBDD1, RHBDF1, RHOF, RHOH, RHOQ, RHPN1, RHPN2, RIBC2, RIF1, RIMKLB, RIMS4, RIN2, RIOK1, RIPK2, RIPK4, RIPOR2, RIPOR3, RND2, RNF122, RNF144B, RNF145, RNF157, RNF2, RNF208, RNF25, RNF8, RNFT2, ROS1, RPA1, RPAIN, RPAP2, RPAP3, RPF1, RPF2, RPP38, RPP40, RPS6KB1, RPS6KL1, RRAD, RRM2, RRP15, RRP1B, RSAD2, RSL1D1, RSL24D1, RSPO1, RSRC2, RTEL1, RTF2, RTKN, RTTN, RUBCNL, RUMY1, RUNX1, RUNX1T1, RUNX3, RUVBL1, RXFP2, RXRG, RXYLT1, S100A4, SACK1B, SACK1G, SACK1H, SACS, SAFB, SALL4, SAMD12, SAMD13, SAMD9, SAMD9L, SAMHD1, SARM1, SASH3, SASS6, SAT1, SATB2, SAXO4, SBK1, SBNO1, SBNO2, SC5D, SCAF11, SCAF8, SCARB1, SCEL, SCG3, SCIN, SCML2, SCN1A, SCN2A, SCN2B, SCN4A, SCN5A, SCNN1B, SCRN1, SCUBE1, SCUBE3, SDAD1, SDC1, SDC3, SDC4, SDCCAG8, SDK1, SDK2, SDR42E1, SEC14L2, SEC14L5, SEL1L3, SELE, SELENOP, SEMA3C, SEMA4A, SEMA5B, SEMA6D, SEMA7A, SENP6, SERHL2, SERPINB1, SERPINB5, SERPIND1, SERPINE2, SERPINF1, SESN3, SETX, SEZ6L, SFN, SFRP4, SFSWAP, SGCG, SGK2, SGO1, SGPL1, SGSH, SGSM1, SGSM3, SH2B2, SH3BGRL2, SH3BP1, SH3GL2, SH3GL3, SH3TC2, SHANK2, SHANK3, SHC3, SHC4, SHISA2, SHMT2, SHROOM1, SHROOM2, SHROOM3, SIDT1, SIK2, SIM2, SINHCAF, SIRT5, SKA1, SKA3, SKOR1, SLA, SLAIN1, SLBP, SLC12A5, SLC12A8, SLC15A1, SLC16A14, SLC16A3, SLC16A4, SLC16A7, SLC17A5, SLC18A1, SLC18A2, SLC1A2, SLC1A7, SLC25A16, SLC25A21, SLC25A27, SLC25A42, SLC25A43, SLC26A11, SLC26A3, SLC26A7, SLC26A9, SLC27A1, SLC27A4, SLC27A6, SLC29A3, SLC29A4, SLC2A12, SLC2A5, SLC2A9, SLC30A10, SLC34A2, SLC35A3, SLC35B4, SLC35F1, SLC35F4, SLC37A1, SLC37A2, SLC38A12, SLC38A4, SLC39A14, SLC44A2, SLC45A3, SLC46A1, SLC46A2, SLC4A11, SLC4A4, SLC4A8, SLC50A1, SLC5A1, SLC6A13, SLC6A14, SLC6A17, SLC6A2, SLC6A4, SLC6A6, SLC8A1, SLC8A3, SLC9A5, SLC9D1, SLCO4A1, SLFN5, SLIT2, SLIT3, SLK, SLTM, SLU7, SLX4, SMAD6, SMAD9, SMARCA2, SMARCA5, SMARCAD1, SMC3, SMC4, SMC5, SMC6, SMPD3, SMS, SMURF2, SMYD1, SNAI2, SNAP91, SNN, SNRPB2, SNTA1, SNX10, SNX19, SNX22, SNX30, SNX6, SNX7, SOCS1, SOCS6, SOD3, SORCS1, SORCS2, SORD, SORL1, SOWAHA, SOWAHD, SOX5, SOX8, SP3, SPAG6, SPATA1, SPATA13, SPATA7, SPATS2, SPC25, SPDL1, SPECC1L, SPHK1, SPHKAP, SPI1, SPP1, SPRED1, SPRED2, SPRY2, SPRY3, SPTBN4, SPTBN5, SPTY2D1, SRCIN1, SRD5A2, SRFBP1, SRGAP3, SRL, SRP9, SS18L1, SSPN, SSTR1, SSTR2, SSTR3, SSTR5, ST14, ST3GAL2, ST3GAL4, ST3GAL6, ST6GALNAC3, ST8SIA2, ST8SIA6, STAB1, STAB2, STAG2, STAMBPL1, STARD9, STAT1, STAT3, STAT4, STBD1, STC1, STEAP1, STEAP3, STEAP4, STIL, STIM1, STING1, STK17A, STK31, STK32B, STK40, STMN2, STMN4, STOM, STOML3, STOX1, STRA6, STRIP2, STX18, STX2, STXBP3, SUCNR1, SULF2, SUMF1, SUN1, SURF6, SUSD4, SUZ12, SV2A, SYAP1, SYN2, SYN3, SYNCRIP, SYNDIG1L, SYNE2, SYNGR3, SYNJ2, SYT1, SYT16, SYT2, SYT6, SYT7, SYTL3, SYTL4, TAAR5, TACC3, TACR3, TAF1D, TAF2, TAL1, TANC2, TANK, TASOR, TATDN1, TAX1BP1, TBC1D15, TBC1D16, TBC1D22A, TBC1D4, TBX18, TBXA2R, TBXAS1, TCEANC, TCF21, TCF4, TCF7, TCF7L1, TCF7L2, TDRD1, TDRD3, TDRD5, TEC, TEKT1, TENM1, TENT2, TENT5A, TERF1, TERF2IP, TESK2, TEX9, TFAP2E, TFB1M, TFCP2L1, TFDP1, TFDP2, TFEC, TFPI, TGDS, TGFB2, TGFB3, TGFBI, TGFBR3, TGM1, TGM2, TGM4, THBS2, THBS3, THBS4, THG1L, THOC1, THOC2, THRB, THUMPD1, TIFA, TIGD5, TIMM21, TIMM44, TIMM9, TIMP3, TJP1, TJP3, TLK1, TLL2, TLR5, TLR7, TM2D1, TM4SF1, TM6SF1, TMA16, TMED3, TMEFF1, TMEM100, TMEM117, TMEM120A, TMEM130, TMEM132B, TMEM132C, TMEM139, TMEM140, TMEM150C, TMEM151B, TMEM171, TMEM184A, TMEM184B, TMEM196, TMEM200C, TMEM229B, TMEM263, TMEM35A, TMEM41A, TMEM63C, TMEM86A, TMEM9, TMOD1, TMPO, TMPRSS15, TMPRSS2, TMPRSS6, TMPRSS9, TMTC4, TNC, TNFAIP3, TNFAIP6, TNFRSF11B, TNFRSF18, TNFRSF19, TNFRSF9, TNFSF10, TNFSF11, TNFSF15, TNFSF4, TNFSF8, TNIP3, TNNI2, TNNI3K, TNR, TNS4, TOGARAM2, TOLLIP, TOM1L1, TOP2A, TOPAZ1, TOX3, TP53I11, TP53I3, TP53INP1, TP53INP2, TPBG, TPH2, TPPP3, TRAF3, TRAPPC11, TRDMT1, TRIM24, TRIM25, TRIM45, TRIM67, TRIOBP, TRIP13, TRMT11, TRMT13, TRMT1L, TRMT2A, TRMT44, TRMT6, TRMT61A, TRMT61B, TRNT1, TRPC6, TRPM2, TRPM7, TRPS1, TRPV2, TRUB1, TSPAN1, TSPAN18, TSPAN8, TTC1, TTC39C, TTF1, TTK, TUBE1, TUT4, TUT7, TXN2, TXNDC16, TXNDC9, TYRO3, TYW5, U2SURP, UBA6, UBASH3B, UBE2V2, UBE3A, UBE3C, UBLCP1, UBP1, UBTD2, UCHL5, UFL1, UGP2, UGT8, UHRF1, UMAD1, UMODL1, UNC119, UNC13D, UNC5C, UNC5D, UNC79, UNC93A, UNG, UPB1, USH1C, USP1, USP15, USP16, USP18, USP35, USP40, USP42, USP47, USP54, USP7, USP8, UST, UTP15, UTP18, UTP20, UTP25, UTP6, UTRN, VAPB, VAT1L, VAV3, VCAM1, VEPH1, VLDLR, VPS37B, VPS37D, VPS41, VPS45, VPS50, VRK1, VRTN, VSIG10, VWA2, VWA3A, VWA3B, WARS1, WASHC4, WASHC5, WDFY4, WDHD1, WDR31, WDR36, WDR43, WDR75, WDR76, WDR93, WEE2, WFDC1, WFIKKN1, WHRN, WIF1, WIPF3, WLS, WNK2, WNK4, WNT16, WNT4, XKR4, XKR7, XPA, XPO1, XYLT1, YIPF1, YPEL1, YPEL2, YWHAH, ZAN, ZBED1, ZBED4, ZBTB11, ZBTB16, ZBTB35, ZBTB38, ZC2HC1A, ZC2HC1C, ZC3H12C, ZC3H15, ZCCHC4, ZCCHC8, ZDHHC1, ZDHHC15, ZDHHC23, ZDHHC7, ZFC3H1, ZFPM2, ZFR, ZHX3, ZMPSTE24, ZMYND8, ZNF185, ZNF197, ZNF217, ZNF385C, ZNF407, ZNF423, ZNF438, ZNF462, ZNF507, ZNF518A, ZNF521, ZNF536, ZNF639, ZNF644, ZNF800, ZNF804A, ZNRF2, ZPLD1, ZRANB2, ZWILCH, ZZZ3

Column: Table_5.XLSX-T_3h-vs-T_6h_genes_filter_annot-Unnamed_9
Genes (1403): A2M, A4GALT, AAAS, AADAC, ABCA9, ABCB1, ABCB11, ABCB4, ABCB9, ABCC2, ABCC3, ABCG4, ABHD1, ABHD3, ABI3, ABI3BP, ABLIM1, ABR, ABTB2, ACE2, ACOT11, ACOX3, ACSBG1, ACSS1, ACSS2, ACTC1, ACTN2, ACVR2B, ACVRL1, ADA, ADAM11, ADAM12, ADAM19, ADAM22, ADAM8, ADAMTS10, ADAMTS2, ADAMTS5, ADAMTS8, ADAMTS9, ADAMTSL1, ADAMTSL2, ADAMTSL3, ADAP1, ADAP2, ADCY8, ADCYAP1R1, ADGB, ADGRA3, ADGRB1, ADGRF4, ADGRG1, ADGRG7, ADGRV1, ADM, ADORA1, ADORA2B, ADRA2A, ADTRP, AGBL1, AGMAT, AGTR1, AGXT2, AHDC1, AK9, AKR1D1, ALDH1A1, ALDH1A2, ALDH1L2, ALPK3, AMPD2, ANAPC16, ANGPT1, ANGPT2, ANGPTL1, ANGPTL7, ANK1, ANKEF1, ANKH, ANKRD1, ANKRD24, ANKRD42, ANLN, ANO1, ANO6, ANO9, ANPEP, AP1S3, APCDD1L, APOB, AQP1, AQP11, AQP3, AQP7, AR, ARC, ARHGAP18, ARHGAP19, ARHGAP23, ARHGAP27, ARHGAP28, ARHGEF16, ARHGEF26, ARPP21, ARSI, ASAH2, ASB2, ASB9, ASIC1, ASPHD2, ASPM, ASS1, ATF3, ATP10B, ATP1A3, ATP2A3, ATP2B2, ATP2C2, ATP6V0A4, ATP8A2, ATP8B3, AURKA, B3GALT1, B3GAT1, B4GALNT4, B9D1, BAIAP2L1, BAMBI, BCAR3, BCL11A, BCL2L15, BCORL1, BDKRB2, BDNF, BEND6, BEND7, BFSP2, BID, BLK, BLNK, BLVRA, BMF, BMP2, BMP6, BMPER, BMPR1B, BMPR2, BNC1, BOC, BORA, BPI, BRSK2, BST1, BUB1, BUB1B, C1QTNF4, C1QTNF6, C3AR1, C7, CA10, CABLES1, CABYR, CACFD1, CACHD1, CACNA1H, CACNA2D3, CACNB2, CALCRL, CALHM2, CALHM6, CAMK4, CAMKK1, CARD11, CARD9, CARMIL1, CARS1, CBLN2, CCBE1, CCDC177, CCDC39, CCDC63, CCDC77, CCDC85C, CCL19, CCN4, CCN5, CCNA2, CCNB2, CCND3, CCNF, CCR7, CD2, CD2AP, CD3D, CD4, CD59, CD74, CD9, CD96, CDC7, CDCA3, CDH26, CDH5, CDHR5, CDK5R1, CDR2L, CDT1, CEND1, CENPF, CENPI, CENPO, CEP126, CEP128, CEP55, CEP95, CERCAM, CERS1, CERS6, CFAP100, CFAP184, CGAS, CGN, CHCHD7, CHD3, CHGA, CHN2, CHODL, CHRD, CHRDL2, CHRM2, CHRM3, CHRNA4, CHST15, CHSY3, CHTF18, CISH, CIT, CKAP2L, CKB, CLCNKB, CLEC3B, CLIC6, CLSPN, CLTRN, CLVS2, CMKLR1, CMKLR2, CMTM7, CNN3, CNPPD1, CNRIP1, CNTNAP2, COG2, COL17A1, COL19A1, COL1A1, COL1A2, COL22A1, COL24A1, COL2A1, COL4A3, COL4A4, COL4A5, COL4A6, COL5A1, COL6A1, COL6A6, COL8A2, COL9A1, COL9A2, COMP, COQ8A, CORIN, CORO2B, CP, CPAP, CPB1, CPD, CPE, CPED1, CPM, CPNE1, CPNE4, CR1, CREB3L1, CREB3L3, CREB5, CRH, CS, CSF1R, CSF3R, CTBP2, CTNNA3, CTXN1, CXADR, CYGB, CYTL1, CYYR1, DAAM1, DAB2, DACT2, DAPP1, DBN1, DCBLD1, DCDC2, DCHS1, DDC, DDIT4, DDX11, DEF6, DENND2A, DENND5B, DEPDC1, DGAT2, DHRS12, DIAPH3, DIPK1B, DIRAS1, DIXDC1, DKK2, DLC1, DLGAP2, DLGAP3, DLGAP5, DMD, DNAAF2, DNAH3, DNAH9, DNAJA1, DNAJC12, DNAL4, DOC2B, DOCK2, DOCK8, DOK5, DPF3, DPH6, DPT, DPYSL3, DPYSL4, DRD1, DRD4, DUOXA2, DYNC2I1, DYNLT2, DYRK2, DZIP1, DZIP1L, ECT2, EDARADD, EDEM2, EDN2, EDNRA, EEF1A2, EEIG2, EEPD1, EFEMP1, EGLN3, EGR3, EHF, EHHADH, EIF5, ELAVL4, ELF3, ELFN2, ELL2, EMILIN2, ENDOD1, ENO2, ENPEP, ENPP4, ENTPD1, ENTPD3, EPB41L3, EPHA1, EPHA10, EPHX4, EPM2A, EPPK1, EPS15, EPS8L2, ERCC6L, ESPL1, ESR1, ESRP2, ESRRB, ESYT3, ETV4, EVI2B, EXOC3L4, EYA2, EYS, F8, FABP6, FAM107A, FAM107B, FAM131A, FAM131B, FAM135B, FAM13B, FAM13C, FAM180A, FAM184A, FAM184B, FAM20A, FAM20C, FAM3D, FAM43A, FANCA, FANCD2, FANCE, FAT2, FBN2, FBXL22, FBXO4, FBXO41, FCGBP, FDFT1, FDXR, FFAR4, FGD4, FGFR3, FGL1, FGL2, FHL2, FHOD3, FKBP1B, FLOT2, FLRT3, FLVCR2, FMNL1, FN1, FNDC1, FOSB, FOXF1, FOXI3, FOXJ1, FOXM1, FOXP4, FRAS1, FREM1, FREM2, FRMPD4, FRRS1, FSHB, FSHR, FSTL5, FZD10, FZD2, FZD7, FZD8, GABRA3, GABRA4, GABRA5, GABRD, GABRR1, GAD2, GADD45G, GALNT12, GALNT15, GALNT16, GALNT17, GALNT5, GALNT6, GALNT8, GAMT, GAS2L3, GATA5, GCAT, GCHFR, GCNT1, GDF10, GFRA1, GHR, GHRHR, GHRL, GINS1, GINS2, GJB7, GJC1, GLCCI1, GLIPR1, GLIS3, GLYCTK, GMIP, GNB5, GNG2, GOLPH3L, GPC3, GPD1, GPM6B, GPR143, GPR157, GPR158, GPR171, GPR174, GPR26, GPR3, GPR37, GPR65, GPR68, GPR82, GPRC5A, GPRIN3, GPT2, GRB14, GREB1L, GREM2, GRHL1, GRHL3, GRIA4, GRIK2, GRIN2A, GRIN3B, GRK6, GRM3, GRM4, GRP, GRTP1, GSE1, GSG1L, GSTO1, GTPBP8, GTSE1, GUCY1A1, GUCY2C, GYPC, GYS2, H6PD, HAND1, HAO2, HAPLN1, HAVCR1, HFM1, HHIP, HHIPL2, HIBADH, HMCN1, HMGA2, HMGB2, HMOX1, HOMER3, HORMAD2, HOXA2, HOXA5, HOXB3, HOXC4, HOXC8, HOXD11, HPDL, HPS6, HRH1, HSD11B2, HSPA12A, HTR4, HTRA3, HUNK, ICA1, ICOSLG, IFFO1, IFIH1, IFNG, IFNLR1, IFT25, IGF1, IGF2, IGF2BP1, IGFBP3, IGFBP4, IGSF11, IGSF6, IGSF9B, IKZF1, IKZF3, IKZF4, IL12RB1, IL13RA1, IL15, IL17C, IL18, IL1RAPL2, IL20RA, IL22RA1, IL22RA2, IL23R, IL2RG, IL33R, IL7, INHBA, INHBC, INPP4B, INPP5A, INPP5D, INSC, INTU, IQGAP3, IQSEC3, IRF1, IRF6, IRS2, ISCA2, ISLR2, ISM1, ITGA3, ITGAD, ITGB4, ITGB8, ITIH2, ITIH3, ITPKB, ITPRIP, IYD, JDP2, JPH3, KALRN, KANK1, KANK4, KCNA3, KCNA6, KCNC1, KCNE4, KCNG2, KCNH1, KCNH7, KCNIP1, KCNIP2, KCNIP4, KCNJ12, KCNJ5, KCNJ9, KCNK12, KCNK17, KCNK2, KCNMA1, KCNMB2, KCNQ1, KCNQ2, KCNV1, KCTD16, KHDRBS2, KIAA0825, KIAA1671, KIF11, KIF13B, KIF18B, KIF20A, KIF21B, KIF24, KIF25, KIF26A, KIF26B, KIF2C, KIF6, KIT, KL, KLF3, KLF6, KLHL6, KMO, KNDC1, KNL1, KPNA2, KPNA5, KRT15, L3HYPDH, LAMA1, LAMA2, LAMC2, LAMP5, LAT2, LCP1, LCP2, LDLRAD1, LEF1, LHCGR, LHX2, LIMD2, LIMS1, LIPC, LMBRD1, LMCD1, LOX, LOXL2, LRAT, LRATD1, LRRC17, LRRC32, LRRC3B, LRRC4, LRRC42, LRRC7, LRRC75B, LRRN3, LRTM2, LTBP2, LUM, LY86, LY96, LYPD1, LYVE1, MAB21L1, MAD1L1, MAD2L1, MALT1, MAP10, MAP3K13, MAP3K15, MAP3K19, MAP3K6, MAP7D2, MAPK10, MAPK11, MAPK8IP2, MAPT, MASP2, MAST3, MAT1A, MATN2, MB21D2, MCM10, MCM2, MCM5, MCM8, MCPH1, MCTP1, MCTP2, MDFI, MDM4, ME1, MECOM, MECR, MEGF10, MEGF6, MEIS1, MERTK, METTL24, MFAP3L, MFAP5, MICALL2, MICU3, MILR1, MKX, MLH3, MLKL, MLNR, MLPH, MLXIPL, MME, MMP1, MMP13, MMP3, MMP7, MMP9, MMS22L, MN1, MOGAT2, MOXD1, MPEG1, MPZL3, MRAP2, MRPL34, MRPL51, MRS2, MSLN, MST1R, MTM1, MTMR9, MUTYH, MXRA5, MYCBPAP, MYH11, MYH7B, MYLIP, MYO1G, MYO5B, MYO5C, MYO6, MYOM3, MYOT, MYOZ2, N4BP1, NAALADL2, NAIF1, NAPEPLD, NCALD, NCAM2, NCAPD2, NCAPD3, NCAPG, NCAPH, NCF2, NCF4, NCOA7, NDC80, NDFIP2, NDNF, NDP, NEFH, NEFL, NEFM, NEMP1, NEXN, NFAM1, NFASC, NFATC2, NFIA, NGF, NGFR, NHSL2, NIN, NINJ2, NKAIN4, NKIRAS1, NLGN3, NMRK2, NOG, NOX4, NOXA1, NPC2, NPHP1, NPHP3, NPTX2, NR0B1, NR1H4, NR2F2, NR3C1, NR4A3, NRIP2, NRP2, NRROS, NSD2, NT5C1A, NT5E, NT5M, NTF3, NTNG2, NTRK3, NTS, NUAK2, NUDT13, NUGGC, NUP160, NUSAP1, NXPH2, OBSCN, OCSTAMP, OGA, OIP5, OLFML2B, OMD, OMG, OSBPL9, OSCP1, OSGIN1, OSR1, OSR2, OSTN, OTOF, OTUD7A, P2RY1, P3H2, P3H4, PACSIN2, PADI1, PADI2, PAK1, PAK5, PALB2, PAN2, PANK1, PANX2, PAPPA, PAPPA2, PAQR8, PARP14, PARPBP, PASK, PBK, PCDH1, PCDH18, PCDH19, PCDH20, PCLO, PCSK5, PCSK6, PCSK9, PDCD1LG2, PDE1A, PDE1C, PDE3A, PDE3B, PDGFB, PDGFC, PDGFRB, PDLIM3, PELI2, PEX11A, PEX13, PGAP2, PGAP4, PHACTR2, PHF19, PHF2, PHF21B, PHYHD1, PHYHIPL, PI15, PIEZO1, PIEZO2, PIH1D2, PIK3AP1, PIK3R5, PITPNM1, PITX2, PITX3, PKDCC, PKDREJ, PKIG, PKP2, PLA2G10, PLA2G15, PLA2G3, PLA2G4A, PLAC9, PLAU, PLCB2, PLCD4, PLCG1, PLCG2, PLCL1, PLCL2, PLCXD1, PLD1, PLEKHG1, PLEKHS1, PLIN1, PLIN3, PLK1, PLK2, PLK4, PLPP1, PLPP4, PLPP7, PM20D2, PMP22, PODXL, POSTN, PPARG, PPFIA2, PPIP5K2, PPM1E, PPM1H, PPP1R16B, PPP1R3B, PPP1R3C, PPP2R2B, PPP4R4, PRC1, PRDM16, PRELP, PRG4, PRICKLE2, PRIMPOL, PRKAA1, PRKAA2, PRKCE, PRKCQ, PRKN, PROC, PRR11, PRRG4, PRRX1, PRSS12, PRSS23, PRSS35, PSAT1, PSD, PSTPIP1, PSTPIP2, PTBP3, PTGER2, PTGES, PTGR1, PTK2B, PTPN13, PTPN22, PTPN3, PTPN6, PTPRG, PTPRK, PTPRM, PTPRU, PTX3, QRFPR, RAB11FIP5, RAB26, RAB36, RAB39A, RAB40B, RAC2, RACGAP1, RAD18, RAD51, RAD54B, RAPGEF5, RARB, RASGEF1A, RASGEF1C, RASGRP3, RASL11A, RASSF8, RBFOX1, RBM41, RBM44, RCSD1, RD3, REL, RELN, REM1, RESF1, RET, RFESD, RFLNA, RFX2, RGCC, RGR, RGS11, RGS16, RGS18, RGS2, RGS20, RGS5, RGS6, RGS7, RHCG, RHOB, RIBC2, RIC8A, RIMBP2, RIMS3, RNASEL, RND2, RNF144A, RNF152, RNF166, RNF17, RNF26, ROBO1, ROBO4, ROCK2, ROGDI, RORB, ROS1, RPS6KA3, RRAD, RREB1, RRM2, RSAD2, RSPH3, RUFY1, RUMY1, RUNX1T1, RXFP1, RYR2, SACK1F, SACK1H, SAE1, SAMSN1, SANBR, SARM1, SASH3, SCG2, SCML2, SCN2A, SCN3B, SCNN1B, SCNN1G, SCT, SDC3, SDK2, SELE, SELENOP, SEMA3E, SEMA4A, SEMA4B, SEMA4D, SEMA4G, SEMA5B, SEMA6A, SERINC5, SERPINB12, SERPINF2, SERTAD4, SEZ6L, SGIP1, SGK1, SGK2, SGMS1, SGMS2, SGO1, SGSM2, SH2D3C, SH2D4A, SH3BGR, SH3BP1, SH3GL3, SH3PXD2B, SH3TC2, SHANK2, SHROOM3, SIDT1, SIK2, SIMC1, SINHCAF, SIPA1L1, SIRT4, SKA1, SKIDA1, SLC13A5, SLC15A1, SLC16A10, SLC16A12, SLC16A9, SLC18A1, SLC1A2, SLC22A23, SLC22A3, SLC22A5, SLC24A4, SLC25A21, SLC26A3, SLC26A4, SLC26A9, SLC27A1, SLC27A6, SLC2A10, SLC2A5, SLC34A2, SLC36A4, SLC38A4, SLC39A12, SLC39A14, SLC40A1, SLC43A2, SLC44A5, SLC46A2, SLC46A3, SLC4A10, SLC4A11, SLC4A8, SLC5A11, SLC66A1, SLC6A14, SLC7A11, SLC8A1, SLCO2A1, SLCO4C1, SLIT2, SLX4IP, SMAD1, SMAD2, SMIM18, SMPD3, SMYD1, SNAP91, SNN, SNRPE, SNX20, SNX30, SNX33, SOBP, SORBS2, SORCS3, SORD, SOWAHA, SOX6, SOX7, SOX9, SPATA20, SPDL1, SPECC1, SPOCK1, SPP1, SPTLC3, SRCIN1, SRD5A3, SRGAP2, SRPX2, SSBP2, SSRP1, SSTR1, SSTR2, SSTR3, ST3GAL5, ST6GALNAC5, ST8SIA6, STARD13, STARD5, STAT4, STC1, STC2, STEAP1, STEAP2, STEAP3, STEAP4, STIL, STK17A, STK3, STK32B, STMN2, STMN4, STOX2, STRA6, STRIP2, STX11, STYXL1, SULF2, SULT6B1, SUPT16H, SUSD4, SV2A, SYK, SYN2, SYN3, SYNDIG1, SYNDIG1L, SYNM, SYNPO2, SYT1, SYT6, SYT7, SYTL5, TAGLN2, TANGO6, TAPBPL, TBC1D2, TBXAS1, TC2N, TCF21, TCF4, TCF7L1, TCF7L2, TDRP, TEK, TEKT1, TERT, TESC, TET2, TFAP2E, TFCP2L1, TFEC, TGFBI, TGFBR2, TGFBR3, TGM4, THBS3, THEMIS, THRB, THSD4, TIMP3, TIPE1, TIPE3, TK1, TLL2, TLN1, TLR3, TMCO4, TMEM108, TMEM117, TMEM130, TMEM132D, TMEM138, TMEM161A, TMEM171, TMEM178B, TMEM184A, TMEM25, TMEM26, TMEM71, TMEM86A, TMEM9, TMIGD1, TMOD2, TMPRSS6, TNC, TNFAIP6, TNFRSF13B, TNFRSF18, TNFRSF19, TNFRSF1B, TNFRSF4, TNFRSF8, TNFSF11, TNFSF4, TNFSF8, TNN, TNNI1, TOP2A, TOPAZ1, TOX3, TPBG, TPCN2, TPH2, TPTE2, TPX2, TRADD, TRAF3, TRAF3IP3, TRAF4, TRAIP, TRIB2, TRIL, TRIM2, TRIM24, TRIM45, TRIM7, TRMT61A, TRMT9B, TRPC4, TRPC7, TRPM1, TRPM2, TRPM3, TSHR, TSHZ1, TSNARE1, TSPAN13, TSPOAP1, TTC16, TTC29, TTC39A, TTK, TTN, TUBA1C, TUSC3, TWF1, TWIST2, TYR, TYRO3, UAP1L1, UBXN10, UCN3, UFSP2, UGT8, UNC13D, UNC5C, UNG, UPF3A, USP53, UTRN, VAT1L, VCAN, VEPH1, VGLL3, VPS37D, VPS54, VSNL1, VSTM5, VTN, VWA1, VWA3B, VWC2, VWF, WDFY2, WDPCP, WDR18, WDR62, WDR72, WDR90, WEE2, WFDC1, WFIKKN1, WHRN, WIF1, WNT16, WNT2B, WNT4, WNT8B, XK, YTHDF3, ZBTB25, ZBTB47, ZC2HC1C, ZC3H12A, ZC3H4, ZDHHC1, ZDHHC17, ZFAND4, ZFHX3, ZFR2, ZMAT4, ZNF185, ZNF197, ZNF385C, ZNF395, ZNF423, ZNF469, ZNF804B, ZNF827, ZP2, ZPLD1, ZSWIM2, ZSWIM5
